Paper: PMC7003792
Gene lists read by software from the paper's tables and supplementary files (Rummagene). Names were converted to human gene symbols, whatever the organism studied; row order is not kept.

Column: JOR-38-336-s004.docx-0-
Caption: Supplementary information  Click here for additional data file
Genes (9): ACKR3, CCR1, CCR2, CCR3, CCR5, CXCR1, CXCR3, CXCR4, IL6R
